Paper: PMC11854699
Source: Rummagene, which extracts columns of genes from supplementary tables. Genes are given as human symbols even where the study used another organism, and not in the table's order.

Column: foods-14-00597.nxml-Table_1-100_Wheat
Genes (5): C2 C3 C4A C5 CS
